Gene lists read by software from the paper's tables and supplementary files (Rummagene). Names were converted to human gene symbols, whatever the organism studied; row order is not kept.

Genes (1450): A1BG, A1CF, AACS, ABCA10, ABCA8, ABCC5, ABHD18, ABHD6, ABRAXAS2, ACADSB, ACAP2, ACER2, ACER3, ACO1, ACSL6, ACSS1, ACSS3, ACTBL2, ACVR1C, ADAM10, ADAM12, ADAM19, ADAM23, ADAMTS5, ADAMTS6, ADCY1, ADGRF1, ADGRG2, ADGRL2, ADH4, ADNP, ADRA2A, AEN, AFF1, AFG2B, AGAP1, AGGF1, AGPAT4, AGPAT5, AHCTF1, AHI1, AKAIN1, AKAP11, AKAP12, AKR1C2, ALAS1, ALDH1A2, ALDH1L2, ALG13, ALG6, AMBRA1, ANKHD1, ANKIB1, ANKMY2, ANKRD33B, ANKRD50, ANO4, ANO5, ANP32A, ANXA10, ANXA2, AP1S2, APAF1, APOLD1, APPBP2, AQP9, ARFIP1, ARHGAP20, ARHGEF6, ARL14EP, ARL8B, ARMC1, ARMC8, ARNT, ARNT2, ARRDC4, ARSB, ASAH2B, ASAP1, ASB15, ASCC3, ASF1A, ASNS, ASPN, ASXL3, ATAD1, ATF2, ATF6, ATG12, ATG2B, ATMIN, ATP11B, ATP11C, ATP6V1B2, ATP6V1E1, ATP8A1, ATP8A2, ATRN, ATXN1, ATXN3, ATXN7, ATXN7L3, ATXN7L3B, AUH, AUTS2, AZI2, AZIN1, B3GALT2, B3GNT5, B4GALT4, B4GAT1, B9D1, BACH2, BAZ2B, BBX, BCL11A, BCLAF3, BET1, BEX5, BICD2, BLCAP, BLOC1S5, BLOC1S6, BLTP1, BNC2, BNIP2, BNIP3L, BORA, BRWD1, BTAF1, BTBD1, BTBD7, BTBD8, BTLA, BUB1B-PAK6, C10orf88, C12orf76, C15orf40, C18orf54, C1orf146, C2orf69, C3orf38, C3orf52, C5orf63, C6orf62, C8orf58, C9orf85, CA2, CA5A, CAB39, CAB39L, CACUL1, CADM3, CALCR, CALCRL, CAMK2G, CAMK4, CAMSAP2, CAMTA1, CAPN6, CAPRIN1, CAPS2, CARD8, CASD1, CASP10, CASP7, CAV2, CBFA2T2, CBFA2T3, CBLB, CBLL1, CBLN1, CBX5, CCDC158, CCDC186, CCDC34, CCDC50, CCDC6, CCDC62, CCDC71L, CCDC73, CCDC82, CCK, CCL7, CCM2, CCN4, CCND1, CCNG1, CCNH, CCNT2, CCSAP, CCSER1, CD44, CDC23, CDC40, CDH1, CDIN1, CDK17, CDS2, CELF1, CELF2, CEMIP2, CEP350, CEP44, CEP63, CEP85L, CFDP1, CFL2, CGGBP1, CHD7, CHGB, CHL1, CHRNA2, CHRNA5, CHST10, CHST11, CHST15, CHST3, CHST7, CHSY3, CHUK, CIB2, CILK1, CIPC, CLCN3, CLDN12, CLDN14, CLEC12B, CLEC1A, CLEC2B, CLEC7A, CLIC6, CLK3, CLVS2, CMTR2, CNKSR2, CNN2, CNOT2, CNOT4, CNOT6, CNOT6L, CNOT8, CNR1, CNTLN, CNTN5, COG3, COL11A2, COL4A1, COL4A4, COL4A5, COMMD6, COQ7, COX16, COX20, CPD, CPEB2, CPED1, CPOX, CPPED1, CPSF4, CPSF6, CRBN, CREBBP, CREBZF, CRISPLD1, CRLF3, CSE1L, CSF1, CSNK1G3, CSNK2A2, CSRNP2, CTCF, CTCFL, CTDSPL, CTNNBIP1, CTR9, CTSC, CTTNBP2NL, CUL3, CXCL12, CYP24A1, CYP4A22, DCANP1, DCBLD2, DCDC2, DCLRE1A, DCP2, DCUN1D1, DCUN1D5, DDX28, DDX4, DDX47, DDX5, DENND1B, DENND4A, DENND5A, DEPDC1, DGKH, DHRS11, DHX15, DHX57, DIP2C, DIPK2A, DLG2, DLGAP1, DLX1, DMBX1, DMXL1, DNAJB4, DNAJC12, DNAJC6, DNAJC9, DNER, DNM3, DOCK3, DOCK7, DOK6, DPH6, DPP10, DPY19L4, DSC2, DTD2, DTNA, DUSP3, DUSP5, DVL2, DYDC2, DYRK1A, DYRK2, E2F6, EBAG9, EBF1, EBF3, ECHDC1, EEA1, EEIG2, EFHC2, EFNA5, EGFLAM, EGLN2, EGR1, EGR3, EIF4E3, EIF4EBP2, EIF4ENIF1, ELAVL4, ELF2, ELF4, ELF5, ELK3, ELL2, ELOVL2, ELOVL3, ELOVL6, EML4, ENC1, ENTPD5, EOMES, EPAS1, EPG5, EPGN, EPHB2, EPHX4, EPS15, EPSTI1, ERBB4, ERBIN, ERCC6L2, ERI2, ERO1A, ERO1B, ESRP1, ESRRG, ETNK1, ETV1, ETV3, EXOC1, EXOC3L4, EXOC5, EXOC6, EYA1, F2R, FAM114A2, FAM124A, FAM131A, FAM178B, FAM217A, FAM234B, FAM91A1, FANCI, FAS, FASTKD3, FAT3, FAXDC2, FBN2, FBXO25, FBXO32, FDXACB1, FFAR4, FGD4, FGF14, FGF2, FHL5, FIGN, FILIP1, FKBP5, FMR1, FNBP1L, FNIP1, FNIP2, FNTA, FOSB, FOXL2, FOXO3, FOXO4, FOXP2, FOXR2, FRA10AC1, FRAT2, FREM1, FRMD5, FUT1, FUT4, FUT9, FXR1, FYB1, FZD3, FZD5, FZD7, G3BP2, GAB1, GABRA1, GABRA4, GABRG1, GALNT12, GALNT13, GAP43, GARIN1A, GAS2L3, GBP3, GCLM, GCNT1, GCNT2, GDAP2, GET1-SH3BGR, GGNBP2, GHITM, GIMAP7, GJA1, GLB1L3, GLCE, GLP2R, GLS, GLT6D1, GLYR1, GMNN, GNAI1, GNB4, GNG2, GNPDA1, GNRHR, GOLGA6L10, GOLGA6L4, GOLGA6L9, GOLGA7B, GOLPH3L, GPALPP1, GPAT3, GPBP1, GPC6, GPR155, GPR180, GPR22, GPRASP1, GPRC5B, GPSM1, GRAP2, GREM1, GREM2, GRIA4, GRK5, GRM5, GRPEL2, GSK3B, GUCY1A2, GXYLT1, HAPSTR1, HAS2, HASPIN, HCRTR2, HDAC7, HDAC9, HDX, HELZ, HEXIM1, HIC1, HLA-DPA1, HLA-G, HMGA2, HMGB2, HMGXB4, HNF4G, HNRNPH3, HNRNPU, HOOK2, HOXA1, HOXA11, HOXA3, HOXB4, HOXB5, HOXC4, HOXC9, HOXD10, HRG, HRH4, HS3ST3A1, HS6ST2, HS6ST3, HSF5, HSP90B1, HSPA12A, HSPA13, HSPA14, HTR2A, HTR2C, HUNK, HYCC2, IDH1, IDS, IFIT5, IFNA8, IGDCC3, IGSF10, IGSF8, IHO1, IKZF2, IL12B, IL1RAP, IL6R, IL6ST, IMMP1L, INO80D, INPP5A, INSYN2A, INTS6, INTU, IPMK, IPO5, IPPK, IRF1, IRF2, ISCA2, ISL1, ISM1, ISOC1, ITFG2, ITGAL, ITGB6, ITGB8, ITGBL1, JADE3, JAK1, JAKMIP2, JARID2, JAZF1, JCAD, JMJD1C, KBTBD8, KCND2, KCNH1, KCNIP4, KCNK3, KCNK5, KCNMA1, KCNMB4, KCTD20, KDM4A, KDM5A, KDM6A, KDM7A, KIAA1958, KLF3, KLF5, KLHDC2, KLHL13, KLHL15, KLHL28, KLHL7, KMT5A, KPNA1, KPNA4, KPNA7, KRT12, KRT85, KRTAP1-1, LAMP1, LAMTOR1, LARP4, LARP4B, LASP1, LBR, LDAF1, LDHB, LGALS8, LGR4, LGR5, LGSN, LHFPL2, LHX4, LIN28B, LIN54, LIPH, LMAN1, LMBR1, LMNB1, LOC100533997, LONRF2, LONRF3, LPAR1, LPGAT1, LPIN1, LPP, LRAT, LRCH1, LRIG1, LRIT2, LRP5, LRRC31, LSAMP, LSM8, LTV1, LYNX1-SLURP2, LYPLA1, LYZ, LZTFL1, MAB21L2, MAF, MAGEA1, MAGEA8, MAGEB10, MAGI3, MAGOHB, MAK16, MAML1, MAML2, MAP3K1, MAP3K2, MAP3K20, MAP3K21, MAP3K3, MAP3K5, MAP3K9, MAP4, MAP4K3, MAP4K4, MAP7, MAP7D2, MAPK1IP1L, MAPRE1, MARCKS, MARCKSL1, MARK1, MARVELD3, MAS1, MAT2A, MATR3, MBLAC2, MBOAT1, MBOAT7, MBTD1, MCFD2, MCM3AP, MCM4, MCM6, MDFI, MDFIC, MED12, MED12L, MED13L, MED4, MEF2A, MEF2C, MEIOC, MEIS1, MEIS2, MESP1, MET, MEX3C, MFAP5, MFHAS1, MIA2, MICU3, MIEF2, MIER1, MIGA1, MINDY2, MINPP1, MIPOL1, MIS18A, MITF, MKLN1, MMGT1, MOGS, MPHOSPH8, MPP2, MRC1, MRC2, MS4A3, MSI2, MSMO1, MT2A, MTARC2, MTCL1, MTERF1, MTF1, MTHFS, MTM1, MTMR10, MTMR9, MTPAP, MTSS1, MYCT1, MYH1, MYH10, MYH2, MYL12B, MYNN, N4BP1, N4BP2L2, NAA15, NAA16, NAA50, NACC1, NACC2, NAMPT, NAP1L3, NAP1L5, NCCRP1, NCOA1, NCOA2, NCOA6, NCOR1, NDC1, NDFIP2, NDRG4, NDST1, NDST3, NDUFA2, NDUFA5, NEDD4, NEDD4L, NEDD9, NEFL, NEGR1, NEK10, NEK6, NEK7, NEMP1, NFE2L2, NFIA, NFIB, NFX1, NGLY1, NIN, NIPSNAP2, NKAIN2, NKX2-1, NKX3-2, NLGN1, NLGN4X, NLGN4Y, NLK, NOL4, NOL8, NPM1, NPR3, NPY5R, NR1D2, NR6A1, NRG3, NRK, NRXN1, NRXN3, NSD2, NSRP1, NTRK2, NTS, NUAK1, NUAK2, NUDT21, NUFIP2, NUP50, NUS1, ODF2, OGT, OLA1, ONECUT2, OR12D3, ORMDL1, OSBPL8, OTUB1, OTUD4, OTULIN, OXCT1, OXSR1, P3R3URF-PIK3R3, PABPC5, PAH, PAK2, PAK3, PAK6, PALLD, PALM3, PALS1, PANX3, PAPOLG, PAQR9, PARD6B, PARL, PATE2, PATZ1, PAX9, PAXBP1, PBRM1, PCDH17, PCDH18, PCDH19, PCDH7, PCLO, PCMT1, PCMTD2, PDE10A, PDE12, PDE4B, PDE7A, PDE7B, PDHA1, PDIA6, PDIK1L, PDLIM5, PDPK1, PDXDC1, PEX11A, PFKFB4, PGGT1B, PGRMC2, PHF19, PHF20L1, PHF21B, PHLDA1, PHYHIPL, PIAS2, PIGX, PIK3C2A, PIK3R3, PIKFYVE, PIP4K2B, PITPNC1, PJA1, PKDCC, PKIA, PKNOX1, PKP2, PKP4, PLA2R1, PLAAT5, PLAU, PLCXD3, PLEKHA2, PLEKHA5, PLEKHH2, PLEKHM3, PLXNC1, PML, PNMA2, PNMA8A, PNRC1, PNRC2, POC1B, POLR2M, POLR3G, POM121, POM121C, POU2F1, POU4F2, PPARA, PPARGC1A, PPAT, PPFIBP1, PPIF, PPM1A, PPM1K, PPP1R12A, PPP1R13B, PPP1R16B, PPP1R17, PPP2R5E, PPP4R2, PPP4R3B, PPP4R4, PPP6C, PRDM1, PRDM10, PRELID2, PREX2, PRH2, PRKCE, PRLR, PROK2, PRP4K, PRPH2, PRPS1, PRR14L, PRRG1, PRRG4, PRSS35, PRTFDC1, PRTG, PSD3, PTAR1, PTEN, PTGER4, PTK2B, PTP4A2, PTPN11, PTPN4, PTPRB, PUM2, PUS7L, PWWP2A, PXDN, QKI, QSER1, QTMAN, RAB11FIP2, RAB39B, RAB3IP, RAB8B, RAD17, RAD21, RAD23B, RAD51AP1, RADX, RAI14, RALYL, RAP1A, RAP2B, RAPGEF2, RAPGEF6, RARS2, RASA2, RBBP6, RBFA, RBIS, RBL2, RBM25, RBM27, RBM47, RBM6, RBPMS2, RCBTB1, RCHY1, RCN1, RCOR1, REEP1, REEP5, REPS2, RESF1, RETREG2, RETREG3, RFX3, RGS13, RGS18, RGS8, RIC1, RIMKLA, RIPK4, RIT1, RMDN3, RNF10, RNF103, RNF144B, RNF146, RNF150, RNF168, RNF24, RNF38, RNF4, RNF43, ROBO1, ROBO2, RORA, RP2, RPIA, RPL31, RPP30, RPRD1A, RPRD2, RPS19BP1, RRAS2, RRP15, RSBN1, RTF1, RUFY2, RXFP1, S100PBP, S1PR5, SAA2, SAFB, SAFB2, SAMD12, SAMD8, SATB1, SATB2, SCAF4, SCG5, SCN2A, SCN9A, SDE2, SDHD, SEC14L1, SEC23A, SEC23IP, SEC24A, SEH1L, SEM1, SEMA4B, SEMA6D, SENP6, SEPTIN3, SEPTIN7, SERINC1, SERINC3, SERINC5, SERPINB10, SERPINB7, SESN2, SESN3, SET, SETD2, SFT2D1, SFXN5, SGCZ, SGIP1, SH2D1B, SH3BGR, SH3PXD2A, SHANK2, SHB, SHROOM2, SIM2, SIPA1L1, SIRPA, SIRPB1, SIX4, SKAP2, SKP1, SLC12A1, SLC12A2, SLC15A4, SLC16A2, SLC16A6, SLC17A5, SLC18A2, SLC1A1, SLC1A3, SLC25A36, SLC25A40, SLC26A7, SLC35A5, SLC35B4, SLC35E2B, SLC35F4, SLC38A1, SLC38A2, SLC39A10, SLC44A5, SLC4A10, SLC4A4, SLC4A7, SLC6A14, SLC6A15, SLC6A2, SLC7A1, SLC7A14, SLC9A7, SLFN12, SLURP2, SMAD3, SMAD5, SMCO4, SMCR8, SMIM18, SMIM9, SMN1, SMN2, SMS, SNAI2, SNRK, SNRPC, SNRPG, SNU13, SNX24, SNX25, SNX27, SNX30, SNX5, SOCS6, SOWAHC, SOX6, SP3, SPATA18, SPATA22, SPATA6, SPHKAP, SPICE1, SPIN1, SPIN4, SPOCK1, SPOPL, SPRY2, SPSB4, SREK1IP1, SRGAP2, SRGAP3, SRPK1, SRPK2, SRSF1, SS18L2, SSBP2, SSH2, SSR3, ST13, ST20-MTHFS, ST6GALNAC3, ST8SIA1, ST8SIA4, STARD3NL, STAT2, STAT5B, STK32A, STK35, STK4, STON2, STRIP2, STRN, STRN4, STT3B, STX12, STX17, STX3, STXBP5, STXBP6, SUCO, SV2A, SV2B, SWT1, SYNJ1, SYNJ2BP-COX16, SYNRG, SYS1, SYT4, TAB2, TAB3, TAC1, TADA1, TAF9B, TANC2, TANGO2, TAOK1, TARDBP, TBC1D12, TBC1D15, TBC1D24, TBC1D4, TBC1D9, TBCK, TBL2, TBR1, TCF24, TCP11L1, TDRD6, TEAD1, TECPR1, TENM1, TENT5A, TESMIN, TET2, TET3, TEX2, TEX30, TFDP3, TGFA, TGFB2, TGFBR2, TGFBR3, TGIF1, THAP12, THAP2, THRAP3, THUMPD3, TJP1, TJP2, TLK1, TLX1, TMCC3, TMED10, TMED5, TMED7, TMEM101, TMEM128, TMEM131L, TMEM135, TMEM150C, TMEM170A, TMEM170B, TMEM178B, TMEM218, TMEM245, TMEM263, TMEM33, TMEM38B, TMEM50A, TMEM59, TMEM64, TMEM68, TMEM70, TMEM87B, TMEM97, TMOD1, TMOD2, TMPO, TMPRSS11B, TMPRSS11D, TNFAIP3, TNFAIP6, TNKS2, TNPO1, TNRC6A, TNRC6B, TNRC6C, TOP1, TOP2B, TOX, TOX3, TPST1, TRAK2, TRANK1, TRAPPC6B, TRDN, TRHDE, TRIB1, TRIL, TRIM13, TRIM14, TRIM36, TRIM63, TRIOBP, TRIP12, TRMT5, TRNT1, TRPM7, TRPS1, TRRAP, TSHZ3, TSNAX, TSPAN12, TSR2, TTC23, TTC33, TTC38, TTC39B, TTC7B, TTC9, TTF1, TTLL7, TUSC2, TVP23C, TXK, TXLNG, TXN, TXNRD1, UACA, UBA6, UBAP2, UBE2D1, UBE2D3, UBE2K, UBE2O, UBE2R2, UBE2V2, UBL3, UBN2, UBR3, UFM1, UGT2B10, UHMK1, ULK2, UMAD1, UPP2, UQCR10, UQCRFS1, USF3, USH2A, USO1, USP24, USP38, USP45, USP46, USP5, USP53, UTP23, VAPA, VAPB, VBP1, VCAN, VCPIP1, VCPKMT, VEPH1, VGLL3, VKORC1L1, VPS26A, VRK3, VSNL1, VTI1B, WASL, WBP2, WBP4, WDR20, WDR37, WEE1, WHAMM, WNK1, WNK3, WSCD1, WT1, XIAP, XIRP2, YES1, YOD1, YTHDF1, YWHAG, ZBTB1, ZBTB18, ZBTB2, ZBTB34, ZBTB43, ZBTB44, ZC3H12C, ZC4H2, ZCCHC2, ZDBF2, ZDHHC17, ZDHHC21, ZDHHC3, ZEB1, ZEB2, ZFHX3, ZFHX4, ZFP28, ZHX1, ZHX3, ZIC1, ZIC4, ZIC5, ZKSCAN8, ZMYM2, ZNF100, ZNF107, ZNF114, ZNF117, ZNF136, ZNF138, ZNF189, ZNF195, ZNF208, ZNF235, ZNF236, ZNF24, ZNF250, ZNF253, ZNF254, ZNF257, ZNF26, ZNF260, ZNF263, ZNF267, ZNF273, ZNF28, ZNF280D, ZNF281, ZNF286A, ZNF287, ZNF292, ZNF30, ZNF395, ZNF407, ZNF420, ZNF423, ZNF426, ZNF43, ZNF430, ZNF461, ZNF468, ZNF469, ZNF473, ZNF486, ZNF493, ZNF506, ZNF550, ZNF559, ZNF575, ZNF579, ZNF585A, ZNF587, ZNF626, ZNF652, ZNF655, ZNF669, ZNF676, ZNF677, ZNF680, ZNF681, ZNF689, ZNF695, ZNF697, ZNF701, ZNF708, ZNF716, ZNF721, ZNF728, ZNF730, ZNF732, ZNF737, ZNF761, ZNF765, ZNF780B, ZNF782, ZNF793, ZNF816-ZNF321P, ZNF839, ZNF85, ZNF90, ZNF91, ZNF99, ZNRF2, ZNRF3, ZPLD1, ZSCAN16, ZYG11B
Column: mmc3.xlsx-miRDB-Gene_Symbol
Caption: Table S3

Paper: PMC10716775
